Paper: PMC12847430
Gene lists read by software from the paper's tables and supplementary files (Rummagene). Names were converted to human gene symbols, whatever the organism studied; row order is not kept.

Column: Table1.xlsx-Hoja1-Genes_associated_with_immune-mediated_diseases_analyzed
Genes (16): ACP5 C1QA CD3D CFP DNASE1L3 FCN3 IKBKG IL7R MALT1 NLRP3 POU2AF1 RHOG SMARCAL1 TCF3 TNFRSF13C XIAP

Column: Table1.xlsx-Hoja1-Unnamed_1
Genes (16): ACTB C1QB CD3E CFTR DNASE2 FERMT1 IKZF1 IRAK4 MAP3K14 NOD2 PRF1 RHOH SNX10 TCIRG1 TNFRSF1A XRCC2

Column: Table1.xlsx-Hoja1-Unnamed_2
Genes (16): ADA C1QC CD3G CHD7 DNMT3B FERMT3 IKZF3 IRF4 MASP2 NOS2 PRKDC RNASEH2A SP110 TCN2 TNFRSF9 ZAP70

Column: Table1.xlsx-Hoja1-Unnamed_3
Genes (15): ADAM17 C1R CD40 CHUK DOCK8 FOXN1 IL10 IRF8 MCM4 NRAS PSENEN RNASEH2B SPI1 TNFSF11 ZBTB24

Column: Table1.xlsx-Hoja1-Unnamed_4
Genes (15): AICDA C1S CD40LG CIITA ELANE FOXP3 IL10RA ITCH MECOM OAS1 PSMB8 RNASEH2C SPINK5 TERT TP53

Column: Table1.xlsx-Hoja1-Unnamed_5
Genes (15): AIRE C3 CD46 CLCN7 ELF4 FPR1 IL10RB ITGB2 MEFV ORAI1 PSTPIP1 RNF168 SRP72 TET2 TRAF3

Column: Table1.xlsx-Hoja1-Unnamed_6
Genes (15): AK2 C5 CD55 CLPB ERCC4 G6PC3 IL12B ITK MOGS OSTM1 PTEN RTEL1 STAT1 TFRC TRAF3IP2

Column: Table1.xlsx-Hoja1-Unnamed_7
Genes (15): AP3B1 C6 CD59 CORO1A EXTL3 G6PD IL12RB1 JAK3 MSH6 PALB2 PTPRC SAMD9 STAT3 TGFB1 TREX1

Column: Table1.xlsx-Hoja1-Unnamed_8
Genes (15): AP3D1 C7 CD79A CSF2RA FADD GATA2 IL12RB2 KDM6A MTHFD1 PARN RAB27A SAMHD1 STAT5B TGFBR1 TRNT1

Column: Table1.xlsx-Hoja1-Unnamed_9
Genes (15): APOL1 C8A CD79B CSF3R FANCA GFI1 IL17F KMT2A MVK PAX1 RAC2 SBDS SKIC3 STIM1 TGFBR2

Column: Table1.xlsx-Hoja1-Unnamed_10
Genes (15): ATAD3A C8B CD81 CTC1 FANCB HAX1 IL17RA KMT2D MYD88 PDCD1 RAD51 SEMA3E STK4 THBD TYK2

Column: Table1.xlsx-Hoja1-Unnamed_11
Genes (15): ATM C9 CD8A CTLA4 FANCC ICOS IL1RN KRAS NBAS PEPD RAD51C SERPING1 STN1 TICAM1 UBA1

Column: Table1.xlsx-Hoja1-Unnamed_12
Genes (15): B2M CARD11 CDC42 CTSC FANCD2 IFIH1 IL21R LAMTOR2 NCF2 PIK3CD RAG1 SH2D1A STX11 TINF2 UNC13D

Column: Table1.xlsx-Hoja1-Unnamed_13
Genes (15): BCL10 CARD14 CEBPE CXCR4 FANCE IFNAR1 IL23R LCK NCF4 PIK3R1 RAG2 SH3BP2 STXBP2 TIRAP UNC93B1

Column: Table1.xlsx-Hoja1-Unnamed_14
Genes (15): BLM CARD9 CFB CYBA FANCF IFNAR2 IL2RA LIG1 NCSTN PLCG2 RANBP2 SKIC2 SYK TLR3 UNG

Column: Table1.xlsx-Hoja1-Unnamed_15
Genes (15): BLNK CASP10 CFD CYBB FANCI IFNG IL2RB LIG4 NFKB2 PMS2 RASGRP1 SLC29A3 TAP2 TMC6 USB1

Column: Table1.xlsx-Hoja1-Unnamed_16
Genes (14): BRCA1 CASP8 CFH DCLRE1C FANCL IFNGR1 IL2RG LPIN2 NFKBIA PNP REL SLC35C1 TMC8 VPS13B

Column: Table1.xlsx-Hoja1-Unnamed_17
Genes (15): BRCA2 CCBE1 CFHR1 DEF6 FANCM IFNGR2 IL36RN LRBA NHEJ1 POLD1 RFX5 SLC46A1 STING1 TBK1 WAS

Column: Table1.xlsx-Hoja1-Unnamed_18
Genes (15): BRIP1 CD19 CFHR5 DIAPH1 FAS IGLL1 IL6R LYST NLRP1 POLE2 RFXANK SLC7A7 TBX1 TNFRSF11A WIPF1

Column: Table1.xlsx-Hoja1-Unnamed_19
Genes (15): BTK CD27 CFI DKC1 FAT4 IKBKB IL6ST MAGT1 NLRP12 POLR3A RFXAP SLX4 TBX21 TNFRSF13B WRAP53

Column: Table3.xlsx-Hoja1-Unnamed_0
Genes (32): CIITA CXCL10 CXCL9 DDX60 EPSTI1 GBP1 HERC5 HERC6 IFI27 IFI44 IFI44L IFI6 IFIT1 IFIT2 IFIT3 IFIT5 IFNA2 ISG15 LAMP3 LY6E MX1 OAS1 OAS2 OAS3 OASL RSAD2 RTP4 SIGLEC1 SOCS1 SPATS2L STAT1 USP18
